Paper: PMC3260225
Gene lists read by software from the paper's tables and supplementary files (Rummagene). Names were converted to human gene symbols, whatever the organism studied; row order is not kept.

Column: pone.0030158.s010.xls-SLO-Unnamed_1
Caption: total, we found 84 shared upper-outlier genes (SUOs) and 189 shared lower-outlier genes (SLOs) (**Table S1**)  SLOs and SUOs identified among human, mouse and cow. (XLS)  Click here for additional data file
Genes (188): OVOL1, INHBA, TOX, NFATC1, SLC7A5, ITPRID2, FMR1, ADCYAP1R1, COL1A1, GAD1, TNNT3, STC2, LMO4, IGF2, PRDM1, SPTBN1, EHF, SMAD7, TFAP2B, BGN, ENPP2, TMEM201, EZR, BANP, TPCN2, ITM2C, COL1A2, HNRNPK, ZBTB7B, SF1, TCF7L2, USP2, CPZ, LHFPL2, LEF1, DISP2, KCTD15, LSP1, TNFAIP3, ETS1, IKZF1, ALX1, PATZ1, NRP2, AZI2, SPEG, VASN, NR5A1, TAFA5, ARRDC4, CRHR2, COL3A1, NLGN2, TRPS1, PPARGC1A, GDF6, KLF5, ZNF521, ALDH1A1, PFKFB2, PUF60, HNRNPD, PTPRF, EPAS1, ASS1, PMEPA1, PDE2A, JAG1, ARHGEF16, MYT1, MAT1A, CCND2, SLC67A1, HSPH1, ADAMTS5, PDGFA, NR2E1, LHX4, TCF7, NRXN2, ANGPT2, ATP1B1, PFKP, MEF2C, KCNH2, TBX4, CLPTM1L, PROX1, FOSL2, PEA15, RAP2C, TFAP2A, CSNK1D, THBS1, PLCG1, EPHA4, RUNX1T1, PAX6, OLFM1, BAIAP2, ZBTB16, PTPN1, CADM1, SCUBE1, TPPP, CSPG4, FGFR3, COL18A1, DHX15, KIT, PIK3R1, COL11A2, PHF20L1, SEMA6A, MACROD1, CELSR2, AGXT, COL6A1, ETV1, VLDLR, INTS1, SH3GL1, SLC2A1, FAM204A, IGF1, SON, GABRQ, ATP2B3, DSP, CADM3, PFKL, ADGRL2, NLGN3, EMX1, PDE1B, LMF1, HEY2, WDR1, GATA3, SLC38A2, ANKRD10, PCDH10, FYN, LHX9, CYP2E1, CTBP2, SATB1, KCNC4, L1CAM, SDC1, MXD4, SLA, TLE3, COL4A1, PBX1, SMYD2, SLC16A3, ISL1, THBS2, KDR, DICER1, FASN, CCDC80, EGLN3, DAZAP1, TSC22D2, ENC1, DDX31, NGFR, ZFAND5, NFIB, EFNB1, ERCC6, TBX18, SFRP1, FOXP1, DPYSL4, VAC14, AFF1, RIPK4, SLCO4A1, PAX9, CALCR, NFIA, VEGFA, RARG, HOXA3, MEIS1

Column: pone.0030158.s010.xls-SUO-Unnamed_1
Genes (84): HARS1, CYP20A1, ODAD3, SPATA6, MTFMT, GLMN, TMEM219, KLHL27, PLD3, NFATC2IP, GABRA3, DDB2, CALR3, DHDH, F2, C3orf70, RILPL2, PTPN18, TEKT1, TRIM37, PRODH2, KIF11, AGO3, SLC9B1, ANKRD13D, PPP1R14D, NME5, CCDC73, CDK7, FARSA, AAAS, KLHL10, PRIM1, NEK4, SENP7, ECSIT, DHX40, SHCBP1, POLR3C, NWD1, TBCE, SMC1A, NLRP5, RABEP2, NOSIP, GTF2H2, CENPC, HSCB, BOLL, C2orf42, CDK5RAP1, CCT6B, COMMD7, DNTTIP1, XRCC6, ALG6, SDHAF3, ADAM32, TYK2, AP1M2, ZPBP, KIFC1, ERCC1, CATSPERT, CDC23, COMMD9, AMN1, ITPA, RPA2, ASH1L, ITFG1, PFKFB1, CHIA, TSLIG1, PTPN4, GTF2H3, PHYHD1, PTGR2, ACTL6B, UBXN2A, HPD, FERMT3, TTLL9, CDC25C
